Paper: PMC8495997
Gene lists read by software from the paper's tables and supplementary files (Rummagene). Names were converted to human gene symbols, whatever the organism studied; row order is not kept.

Column: 12864_2021_Article_8012.nxml--GSE52093
Caption: R language software package were set as follows. If the intersection was greater than **2**  DEmiRs that have at least two predicted target mRNA modifiedLARP1SNCGCC2D1BDNAJC15ITGBL1ARID4BTUBGCP2FAM19A1MYLKHERC2KCTD8RELARAB11FIP2SCAMP5MTUS2PRKAR2AARL15GLUD1RNF11AMMECR1ENPP4SEMA6DZC3H11AAREL1DOLPP1AKNACLEC2DCDC5LSLC25A39
Genes (17): ACTC1, C5orf24, CASZ1, CFL2, ECT2, GINS2, ID1, JAK2, LHFPL2, PHLDA1, REEP1, RYR2, THSD4, TIMP1, TMEM158, TSPAN5, TUBB3

Column: 12864_2021_Article_8012.nxml--Gene
Genes (29): AKNA, AMMECR1, AREL1, ARID4B, ARL15, CC2D1B, CDC5L, CLEC2D, DNAJC15, DOLPP1, ENPP4, GLUD1, HERC2, ITGBL1, KCTD8, LARP1, MTUS2, MYLK, PRKAR2A, RAB11FIP2, RELA, RNF11, SCAMP5, SEMA6D, SLC25A39, SNCG, TAFA1, TUBGCP2, ZC3H11A
